Gene lists read by software from the paper's tables and supplementary files (Rummagene). Names were converted to human gene symbols, whatever the organism studied; row order is not kept.

Genes (8): ACP1, ACP2, ACP3, ACP4, ACP5, ACP6, RFFL, RNF34
Column: 41467_2022_28293_MOESM6_ESM.xlsx-Sheet1-Knockouts
Caption: all in vitro experiments were generated in the parental 427 Cas9 cell line29. The CARP**3**  Supplementary Data 3

Paper: PMC8807625
